Paper: PMC12221922
Source: Rummagene, which extracts columns of genes from supplementary tables. Genes are given as human symbols even where the study used another organism, and not in the table's order.

Column: DataSheet1.docx-2-Marker
Genes (10): CD4, CD19, GZMK, PTPRC, FAS, NCAM1, CCR7, PECAM1, B3GAT1, CD28
